Paper: PMC10711148
Gene lists read by software from the paper's tables and supplementary files (Rummagene). Names were converted to human gene symbols, whatever the organism studied; row order is not kept.

Column: v319.xml-Table_3-Unnamed_0
Genes (10): CCL5, IL10, IL13, IL17A, IL2, IL4, IL5, IL6, IL7, IL9
